Paper: PMC9571525
Source: Rummagene, which extracts columns of genes from supplementary tables. Genes are given as human symbols even where the study used another organism, and not in the table's order.

Column: sensors-22-07195.nxml--ID; sensors-22-07195.nxml--F
Caption: 30, 50, 100 and 200, respectively. The results are shown in Table 3 and **Table 5**  The effects of the population size on optimization resultsIGOAAvg.F1F2F3F4F5F6F7F8F9F10F11F12F13F14F15Avg.T
Genes (10): F10 F11 F3 F9 ATP5PF F12 F7 F8 F2 F5
